Paper: PMC6923904
Source: Rummagene, which extracts columns of genes from supplementary tables. Genes are given as human symbols even where the study used another organism, and not in the table's order.

Column: ol-19-01-0147.nxml--Gene
Caption: optimal lambda value was 13.049, and the optimal panel of 14 genes was obtained (**Table IV**)  Prognostic signature with 14 genesWNT1CRYAARERGLHSD17B13SCINPOF1BEPOUSH1CART5MMP12TRIM54SLC35F3HOXD10PPP2R2C
Genes (14): ART5, CRYAA, EPO, HOXD10, HSD17B13, MMP12, POF1B, PPP2R2C, RERGL, SCIN, SLC35F3, TRIM54, USH1C, WNT1
